Paper: PMC12595378
Gene lists read by software from the paper's tables and supplementary files (Rummagene). Names were converted to human gene symbols, whatever the organism studied; row order is not kept.

Column: mmc2.xlsx-Table_S1-Table_S1_The_ERGs_extracted_from_previous_literature
Genes (118): ABCB1 ABCB11 ABCB5 ABCC9 ADAM10 ADCYAP1 ADH1A ADRA1B ALDH9A1 ANAPC1 AP2S1 ARF6 BARD1 BDKRB2 BID BIRC5 BLZF1 CACNB2 CASC3 CASP7 CCKBR CD24 CD47 CD82 CDC23 CDC42 CHEK2 CP CSTB CTSB CUL4A CXCL13 CYC1 CYP11A1 CYP19A1 DCT DICER1 DMRT1 DOK1 DOK7 DTX3L DUSP1 EEF1A1 ELK1 ENPP1 EPCAM ERBB2 FAM162A FGF9 FGFR2 FGFR3 FIBP FRS2 FTH1 FTL FZD5 GATA4 GPBAR1 GSTP1 GTF2I HDC HEXA HLA-DQA1 HOXC6 HRNR HTR7 IGF1R IL1RAP ITGB1 ITGB7 IVL KISS1R KRT14 LDHA MEF2A MRPL15 MRPL21 MRPL4 MRPS30 MTDH NANOG NEUROD1 NOC2L PIGR PIK3R5 PKN2 PLCB4 POLR2K POSTN POU4F1 PRPF3 PSMC5 PSMD2 RAB13 RANBP1 RBM10 RHO RIPK1 RPL26L1 RPL28 RPS10 S1PR2 SDHA SF3A2 SF3B4 SFN SNRPA1 TAC1 TGFBR1 TLR5 TPP2 TRIOBP TRPC5 TSC2 TSG101 TYR UCHL1 USF1

Column: mmc2.xlsx-Table_S1-Unnamed_2
Genes (120): ABCB1 ABCB11 ABCB5 ABCC9 ADAM10 ADCYAP1 ADH1A ADRA1B ALDH9A1 ANAPC1 AP2S1 ARF6 BARD1 BDKRB2 BID BIRC5 BLZF1 CACNB2 CASC3 CASP7 CCKBR CD24 CD47 CD82 CDC23 CDC42 CHEK2 CP CSTB CTSB CUL4A CXCL13 CYC1 CYP11A1 CYP19A1 DCT DICER1 DMRT1 DOK1 DOK7 DTX3L DUSP1 EDIL3 EEF1A1 ELK1 ENPP1 EPCAM ERBB2 FAM162A FGF9 FGFR2 FGFR3 FIBP FRS2 FTH1 FTL FZD5 GATA4 GPBAR1 GSTP1 GTF2I HDC HEXA HLA-DQA1 HOXC6 HRNR HTR7 IGF1R IL1RAP ITGB1 ITGB7 IVL KISS1R KRT14 LDHA MEF2A MRPL15 MRPL21 MRPL4 MRPS30 MTDH NANOG NEUROD1 NOC2L PIGR PIK3R5 PKN2 PLAU PLCB4 POLR2K POSTN POU4F1 PRPF3 PSMC5 PSMD2 RAB13 RANBP1 RBM10 RHO RIPK1 RPL26L1 RPL28 RPS10 S1PR2 SDHA SF3A2 SF3B4 SFN SNRPA1 TAC1 TGFBR1 TLR5 TPP2 TRIOBP TRPC5 TSC2 TSG101 TYR UCHL1 USF1

Column: mmc2.xlsx-Table_S2-Table_S2_The_ERGs_extracted_from_GensCards_with_relevance_more_than_2
Genes (830): A2M AATF ABCB1 ABCB6 ABHD14B ACE ACE2 ACLY ACSL4 ACTA1 ACTB ACTBL2 ACTG1 ACTN1 ACTN4 ACTR2 ACTR3 ACTR3C ACY1 ACY3 ADAM10 ADAM17 ADGRE5 AGO2 AGRN AHCY AHSG AKR1A1 AKR1B1 AKT1 ALB ALDH1A1 ALDOA ALDOC ALYREF AMBP ANGPTL1 ANGPTL6 ANO6 ANPEP ANXA1 ANXA11 ANXA2 ANXA3 ANXA4 ANXA5 ANXA6 ANXA7 APAF1 APOA1 APOA2 APOE APP APRT AQP1 AQP2 ARF1 ARF3 ARF6 ARFGEF2 ARHGAP1 ARHGDIA ARHGDIB ARL15 ARPC2 ARPC3 ARPC4 ARPC5 ARPC5L ARRDC1 ASAH2 ATIC ATP13A2 ATP1A1 ATP1B1 ATP5F1A ATP5F1B ATP6AP2 ATP6V0D1 ATP6V1A ATP6V1B1 ATP6V1B2 ATP9A B2M B3GNT8 B4GALT1 BAG6 BASP1 BEND7 BIRC5 BLVRA BMS1 BRAF BRK1 BROX BSG BST2 C11orf52 C19orf18 C1D C1QTNF3 C1RL C3 C5orf46 CA4 CAB39 CALML3 CAMP CAND1 CANX CAP1 CAPG CAPN1 CAPZA1 CAPZA2 CAPZB CARHSP1 CAV1 CBR1 CCL2 CCN2 CCT2 CCT3 CCT4 CCT5 CCT6A CCT8 CD101 CD14 CD248 CD274 CD2AP CD34 CD44 CD55 CD59 CD63 CD81 CD82 CD86 CD9 CDC42 CDH1 CEACAM5 CFL1 CHMP1B CHMP2A CHMP3 CHMP4A CHMP4B CHMP4C CHMP5 CHMP6 CIB1 CILP2 CKB CLIC1 CLIC4 CLRN3 CLTC CLU CNDP2 CNP COBLL1 COL18A1 COL6A1 COL6A3 CORO1A COTL1 CP CPN2 CPNE3 CPNE8 CPNE9 CRISPLD1 CRYAB CRYZ CST3 CSTB CTDSPL CTNNB1 CTSC CUBN CXCL12 CXCR4 CYFIP2 CYRIB CYSTM1 DAAM2 DBI DCAF13 DCPS DDTL DDX3X DHX36 DHX37 DICER1 DIMT1 DIS3 DIS3L DIS3L2 DNAJA1 DNTTIP2 DPEP1 DPP4 DSC2 DSP DYNC1H1 EEF1A1 EEF1G EEF2 EGF EGFR EHD1 EHD4 EIF2S1 EIF2S3 EIF3H EIF3I EIF4A1 EIF6 ELAVL1 EMG1 EML5 ENDOD1 ENO1 ENO2 ENPP4 EPB41L2 EPCAM EPCIP EPS8 EPS8L2 ESD EXOSC1 EXOSC10 EXOSC2 EXOSC3 EXOSC4 EXOSC5 EXOSC6 EXOSC7 EXOSC8 EXOSC9 EXPH5 EZH2 EZR F11R F2 FABP5 FAH FAM151A FAM168B FAM209A FAM3B FASLG FASN FBL FBXW7 FCF1 FCGBP FLNA FLOT1 FLOT2 FN1 FOCAD FOXO1 FSAF1 FTH1 FTL GANAB GAPDH GARS1 GATD1 GCA GDI2 GGT1 GIPC2 GLIPR2 GLOD4 GNA11 GNA13 GNAI2 GNAQ GNAS GNB1 GNB2 GNG12 GNG4 GNG5 GNG7 GOLGA7 GOT1 GOT2 GPC1 GPI GPM6A GPR155 GPRC5A GPRC5B GPRC5C GRB2 GRHPR GRN GSN GSTM2 GSTO1 GSTP1 H2AC12 H2AC18 H2AC19 H2BC18 H2BC6 H3C1 H3C14 H3C6 H4C1 H4C11 H4C12 H4C13 H4C14 H4C15 H4C16 H4C2 H4C3 H4C4 H4C5 H4C6 H4C8 H4C9 HBA1 HBA2 HBS1L HDGF HDHD2 HEATR1 HGS HIF1A HINT1 HLA-A HLA-B HLA-DRA HLA-DRB1 HMGB1 HNRNPA1 HNRNPA2B1 HNRNPC HNRNPH1 HNRNPK HNRNPM HP HPSE HPX HSP90AA1 HSP90AB1 HSP90B1 HSPA12A HSPA1A HSPA1B HSPA4 HSPA5 HSPA8 HSPA9 HSPB1 HSPD1 HSPG2 HYAL1 ICAM1 IDH1 IFNG IGF1R IGSF8 IL1B IL6 IMP3 IMP4 IQGAP1 ISLR IST1 ITCH ITFG1 ITGA4 ITGAV ITGB1 ITGB3 ITGB4 ITLN1 ITM2B JAK3 JCHAIN KHSRP KLRK1 KPNB1 KPRP KRAS KRR1 KRT1 KRT10 KRT13 KRT9 LAMA5 LAMC1 LAMP1 LAMP2 LAP3 LCK LCN2 LCP1 LDHA LDHB LGALS3 LGALS3BP LGALS9 LMAN2 LRG1 LRRC57 LRRK2 LRRN4 LTF LY75 LYZ MAN1C1 MAN2A1 MAN2B2 MAPK1 MAPK3 MAPT MARCKS MDH2 MELTF MEP1A MET METRNL MFGE8 MIF MME MMP14 MMP9 MPHOSPH10 MPHOSPH6 MPO MRAS MSN MTHFD1 MTREX MUC1 MVP MXRA8 MYC MYH13 MYH9 MYL6 MYO1C MYO1D MYO5C MYOC MYOF NAGLU NAMPT NAT10 NCBP1 NCKAP1 NCSTN NDFIP1 NDST1 NDST2 NEDD4 NEDD4L NEU1 NFE2L2 NFKB1 NGDN NHERF1 NIP7 NLRP3 NME1 NME2 NOL6 NOL7 NOP56 NOP58 NPC1 NPEPPS NPNT NRAS NRDE2 NSUN2 NT5E NUCLEOLIN NUTF2 NVL NXPE4 OLA1 OLFM4 OMD PABPC1 PABPC1L2A PABPC1L2B PABPN1 PAICS PALS2 PARK7 PARN PCBP1 PCNA PDCD1 PDCD10 PDCD4 PDCD6 PDCD6IP PDIA6 PDZK1IP1 PEBP1 PEF1 PFKL PFN1 PFN2 PGAM1 PGAP6 PGD PGK1 PGLS PGLYRP1 PHB1 PHGDH PIGR PIP PKD1 PKD2 PKHD1 PKM PLAA PLBD2 PLD2 PLD3 PLEC PLG PLXNB2 PM20D1 PNO1 PNP PNPT1 PODXL POTEE POTEF POTEI POTEJ PPIA PPIAL4A PPIAL4C PPIB PRDX1 PRDX2 PRDX5 PRDX6 PRKAR2A PRKRIP1 PRNP PROM1 PROM2 PRR27 PRSS8 PRXL2B PSAT1 PSMA1 PSMA2 PSMA3 PSMA4 PSMA5 PSMA7 PSMA8 PSMB1 PSMB2 PSMB3 PSMB6 PTEN PTER RAB10 RAB11A RAB11B RAB14 RAB19 RAB21 RAB22A RAB27A RAB27B RAB2A RAB35 RAB5A RAB5B RAB5C RAB7A RAB8A RAB9A RAC1 RAC2 RACK1 RALA RAN RAP1B RBM7 RBMX RCL1 RDX RHBDD1 RHEB RHOA RHOBTB3 RHOF RHOG RIDA RNH1 RNPEP ROBO4 RP2 RPE RPL10A RPL11 RPL12 RPL14 RPL22 RPL23 RPL23A RPL24 RPL26 RPL27 RPL30 RPL31 RPL35A RPL37A RPL4 RPL5 RPLP0 RPLP2 RPS11 RPS13 RPS14 RPS15A RPS16 RPS17 RPS18 RPS19 RPS19BP1 RPS2 RPS20 RPS23 RPS25 RPS26 RPS27A RPS28 RPS3 RPS3A RPS4X RPS5 RPS6 RPS7 RPS8 RPS9 RPSA RRAS RRAS2 RRP7A RRP9 RUVBL1 S100A11 S100A14 S100A16 S100A4 S100A8 S100A9 SAA4 SAT2 SBSN SCARB1 SCPEP1 SCRN2 SDC1 SDC4 SDCBP SERBP1 SERINC2 SERPINA1 SERPINA4 SERPINA5 SERPINB3 SERPINB9 SERPINF1 SETX SFN SFT2D2 SH3BGRL SHMT2 SIRT1 SKIC2 SKIC3 SKIC8 SLAMF1 SLC12A1 SLC12A3 SLC12A9 SLC2A1 SLC3A2 SLC44A2 SLC5A9 SLIT2 SMPDL3A SMPDL3B SMR3B SNAP23 SNCA SNF8 SNU13 SNX18 SOD1 SORD SPATA31H1 SPON2 SRC SRI ST13 STAM STAT3 STEAP3 STOM STXBP2 STXBP4 SYPL1 TAGLN2 TALDO1 TBC1D10A TBC1D21 TBL3 TCP1 TEKTL1 TENT4A TENT4B TF TFRC TGFB1 TGFBR3 THBS1 THY1 TIMD4 TIMP2 TKT TLN1 TLR4 TMC4 TMC5 TMEM109 TMEM256 TMEM38A TMEM52B TMPRSS2 TMT1A TNF TNFRSF1A TNFSF10 TOLLIP TOM1 TP53 TPI1 TPRG1L TSG101 TSPAN1 TSPAN6 TTC38 TUBA1A TUBA4A TUBB TUBB2A TUBB3 TUBB4B TUBB6 TUG1 TXN UBA1 UBE2N UBE2V1 UBL3 UEVLD UGP2 USP36 UTP11 UTP15 UTP18 UTP20 UTP3 UTP6 VAMP8 VASN VAT1 VCAM1 VCL VCP VDAC1 VEGFA VIM VMO1 VPS28 VPS37D VPS4A VPS4B VTA1 VTN WARS1 WDR3 WDR36 WDR43 WDR46 WDR74 WDR75 WNT5A XRN1 YBX1 YWHAE YWHAG YWHAH YWHAQ YWHAZ ZC3H14 ZC3HAV1 ZCCHC7 ZCCHC8 ZFC3H1 ZFP36 ZG16B ZNF114 ZNF486 ZNHIT6

Column: mmc2.xlsx-Table_S3-Table_S3_The_significant_results_of_SMR_analysis_between_ERGs_and_chronic_periodontitis; mmc2.xlsx-Table_S3-Unnamed_2
Genes (41): ACTN1 ACTN4 ANXA11 ARRDC1 ATP5F1A ATP6V1A B2M BRK1 CD34 CUBN DYNC1H1 ENDOD1 ENPP4 FOCAD HLA-B HLA-DQA1 HLA-DRA HSP90AA1 HSPB1 IL1RAP ITGB3 ITLN1 KPNB1 MEF2A MTDH NDFIP1 NOP56 NOP58 NPEPPS NT5E NVL PEF1 PSMA4 SCRN2 SDHA SFT2D2 TIMD4 TLR4 TNFSF10 TOLLIP VCL
